Paper: PMC3531258
Source: Rummagene, which extracts columns of genes from supplementary tables. Genes are given as human symbols even where the study used another organism, and not in the table's order.

Column: 1757-4749-4-23.nxml--Day_3
Caption: in different organs over an extended period after C. jejuni dissemination (summarised in Table **3**)  Summary of observed cytokine profiles and bacterial dissemination in intranasally infected mice with C. jejuniIL-1-NoIL-4, IL-10YesIL-1, IL-2IL-2IL-10IL-4
Genes (5): IL1B, IL10, IL4, YES1, IL2
